Paper: PMC8968062
Gene lists read by software from the paper's tables and supplementary files (Rummagene). Names were converted to human gene symbols, whatever the organism studied; row order is not kept.

Column: mmc2.xlsx-Sheet5-Supplementary_Table_S4_Ranked_gene_list; mmc2.xlsx-Sheet5-Unnamed_1
Genes (87): BAK1, CSF3R, IL1B, IL15RA, HMOX1, CD44, EBI3, CD14, IL2RA, CXCL13, PTPN2, CNTFR, IL1R2, IFNGR2, A2M, PTPN11, IL17RB, CD38, IL2RG, PLA2G2A, INHBE, TGFB1, IFNAR1, LTBR, IL12RB1, STAT1, ACVR1B, ITGB3, SOCS1, DNTT, CXCL3, TNFRSF21, HAX1, CSF1, IL3RA, JUN, TNF, CXCL9, IL7, CCL7, STAT2, STAT3, MAP3K8, LTB, ACVRL1, TYK2, PDGFC, MYD88, CD36, CBL, CXCL1, SOCS3, CCR1, IL13RA1, CXCL10, CRLF2, PIM1, PF4, GRB2, REG1A, PIK3R5, FAS, CSF2, IFNGR1, CSF2RA, TNFRSF1A, IL6, STAM2, CSF2RB, TNFRSF12A, IL6ST, CXCL11, OSMR, IRF1, CD9, IRF9, TLR2, TNFRSF1B, IL10RB, PTPN1, ITGA4, IL17RA, IL1R1, IL4R, IL9R, IL18R1, LEPR
